Paper: PMC7431382 (part 1 of 3)
Source: Rummagene, which extracts columns of genes from supplementary tables. Genes are given as human symbols even where the study used another organism, and not in the table's order.

Column: 41380_2020_671_MOESM8_ESM.xlsx-Sheet1-Supplementary_Table_3_Analysis_of_MIA-AM_and_Par_M13_M16_and_M17_Module_in_ASD_Princeton_Network_Fig_2g
Caption: enrichment of ASD-associated genes. Importantly, there was no overlap between any modules and the **3**  Data Set 3
Genes (192): GFAP ANO3 PRODH CYP4F11 NRGN CTXN2 APOL2 ARHGAP26 GABARAPL1 ACSBG1 ISCU KCNH3 CMTM5 ARHGDIG CD74 S100A13 MYRIP MT3 HLA-DQB1 PAQR8 CLU PTPRN PPIP5K1 PVALB HPCAL4 HIPK4 CLYBL NAP1L5 SCN1B PRKCB CST3 KCNAB1 KCNJ10 NAPB SEPTIN4 TMT1A HIGD1A ERLEC1 FBLN7 CAPN3 SHROOM4 KCNK1 LDHD HTRA1 SCN2B PRR18 MICAL2 ITPR1 PPP4R4 DIRAS2 SLC30A3 GPR37L1 KIF1C NECAB2 ANKRD40 ITPKA PRKAR1A CDK5R2 S100A6 PGP HOGA1 PCP4L1 ACSM5 PPP1R14A CNTNAP1 LMOD1 PRRT1 RNF11 SLC17A7 OXR1 PRKCG SH2D5 FBXL16 FAM174A FAM131A FBXO2 RGS4 MAP2K1 CA2 HEPACAM CYP27A1 CXCL14 SLC2A4 RORA IPCEF1 PCP4 RASGRF2 CPLX1 CBX7 PAQR6 IDS EXTL1 SLC25A18 CPLX3 S100B OGDHL HSPH1 COPS7A ADRA1D RASD2 EPDR1 CPNE9 IL17D DGKB HLA-DRB5 PCDH20 DGKG GDA MAL2 RAB3B MAP1A SLC12A5 PADI2 MAP3K5 PPP1R1A CHCHD10 DKK3 PAQR5 APLP2 CYGB PLAAT3 ATP6V1G2 NRSN1 OXCT1 CHMP4C ITM2B DNM1 NPTXR MYOM1 NDRG4 ALDH6A1 EPB41L4B ACYP2 CREG2 RPH3A SCRG1 GPR158 GPR146 HSPA2 NRIP3 CYP2J2 CYP46A1 PAMR1 PPL KLF9 ARHGAP22 LMBRD1 DDN MRTFB DAAM2 FGF1 KCNS1 P4HTM RASGRP1 MYH11 CCDC13 ARHGEF4 PKD2L1 AIFM3 MMD2 GABRA1 GCNT4 SEC14L2 HLA-DQA1 CABP1 GRIA4 B4GALT6 GABRA4 GABRD PHYHIP GHITM HABP4 CA11 ENPP5 PTPN3 CX3CL1 RCAN2 EFHD1 MAOB EPAS1 SBDS DNAJB4 AK5 NET1 CEND1 CAMK2A GNA14 SLC48A1 ME1 RHBDD2 NACC2 HLF

Column: 41380_2020_671_MOESM8_ESM.xlsx-Sheet1-Unnamed_1
Caption: enrichment of ASD-associated genes. Importantly, there was no overlap between any modules and the **3**  Data Set 3
Genes (14): CPLX1 DNM1 MAOB KCNJ10 SLC17A7 GABRA1 NET1 RPH3A RAB3B NAPB CPLX3 CAMK2A RASD2 GFAP

Column: 41380_2020_671_MOESM8_ESM.xlsx-Sheet1-Unnamed_2
Caption: enrichment of ASD-associated genes. Importantly, there was no overlap between any modules and the **3**  Data Set 3
Genes (112): SLC25A4 TMOD2 TRIM37 PPP2R5B TSPYL4 GABBR1 RTN4 HK1 LONRF2 DUSP22 BAG4 CAMKK2 ABHD8 ANKRD34A CNTN1 RFK PRKACB PRKCZ TRNP1 APLP1 GAP43 SLC4A3 EPB41L1 ATP8A1 DLGAP1 PITHD1 LYPD6B EEF1A2 GABRA5 SHANK2 RGS2 CPE NRXN2 MARCHF1 WSB2 MBLAC2 PRKCE DLG3 LIN7B PIK3CB CACNG3 PTPRN2 FN3K BEND6 PRKN BTBD1 PPP3CA NGRN MAPRE3 RAB3C JPH4 SLC30A9 CLSTN1 CLTB RAB6B ASPHD2 DLG2 ITFG1 ATP6V0E2 PLA2G15 CHST2 NRSN2 PAK1 PRKAR1B NPY1R TMEM8B RAB6C CRY2 CHMP5 AKAP6 PPP2R5A PGM2L1 VAMP4 NCDN NCS1 CAP2 ARHGEF9 PNMA8B SVOP PMM1 DNAJC30 SLC9A6 SLC8A2 ENO2 PNMA8A CACNB3 GIT1 SPATA2L NGEF PRAF2 CYB5D2 GRINA FBXW7 AMPD2 RABGAP1L TSC22D3 CES5A SCN2A YWHAH MAPK8IP1 ARF3 DACT3 PDE4A ACSL4 SH3BP1 CORO1A PIK3IP1 RAB6A ADAM23 MAFB POLR3F KCNK3

Column: 41380_2020_671_MOESM8_ESM.xlsx-Sheet1-Unnamed_3
Caption: enrichment of ASD-associated genes. Importantly, there was no overlap between any modules and the **3**  Data Set 3
Genes (16): PRKCZ ATP8A1 SHANK2 GABRA5 TMOD2 PRKAR1B SLC8A2 GABBR1 NRXN2 PRKCE CLSTN1 YWHAH PPP3CA JPH4 NCDN PRKN

Column: 41380_2020_671_MOESM8_ESM.xlsx-Sheet1-Unnamed_4
Caption: enrichment of ASD-associated genes. Importantly, there was no overlap between any modules and the **3**  Data Set 3
Genes (223): PALM2AKAP2 LMTK1 BATF3 FLYWCH2 PSEN2 SPAG1 GABRB1 LNPEP DEF8 RAB15 SEMA4A KCNMB4 PIGB SUSD5 CACNA1I CD47 FXYD7 ADCK1 IQSEC2 UPP2 PSD ANGPTL6 KIF5A TBC1D9 BEGAIN PANX2 TCEAL1 CLIC5 PIP4K2C ANTKMT GRM7 TAP2 RTL8C CCDC148 PAK6 THRB ST6GALNAC5 RESP18 STK32C G0S2 SIAE ANK2 UBE2E2 HLA-DRB1 YPEL3 WWC1 CPNE7 GPRASP1 WFDC1 PPFIA3 AGAP2 SCN4B SPTBN1 PPP2R2C KLHDC1 JAKMIP1 DNAJC19 TPM1 DNAJC27 RAB11FIP4 TPRG1L RAMP1 NPAS2 ACBD4 DNAH7 VAMP2 SOCS5 INPP1 PLCB2 SPRN RBM24 HDHD2 REEP5 LRRK2 SNX14 CDADC1 PLCH2 HCN1 PDGFA SYT5 PRMT8 GDF10 NECAB1 ARAP2 CCDC149 RIN1 ZC3H12B COX11 GSTK1 TAGAP TMIE DIS3L NDUFAF1 EPHX4 TMEM179 RIMS4 FMN2 CASKIN1 RAP1GAP2 AJAP1 CPNE4 AIFM2 SLC6A11 ZBTB47 PITPNM1 KIF1A PURB PPM1M TCEAL6 USP46 APOL3 ESYT2 CRIM1 PFKP HTR7 SPTB ORAI2 CALN1 RAB40B PITPNM2 LUZP2 TK2 CDH10 LGR4 CKMT1B TMEM65 KCTD2 KIFC2 RAB5B LGI1 NICN1 SLC25A23 AP4S1 N4BP2L1 FOXP1 HHIPL1 CSPG5 CSDC2 LRRC2 EFCAB6 KIF5C NR3C2 GLT1D1 CDK14 CALY STX4 ATP2B2 RRAGD MAGI2 CAMK2B IGIP ASB13 EPHA10 RPP25 NOL3 CREBL2 CROT PLAAT1 TRAF5 ARHGEF33 PIK3CG PIGZ LGI4 GPR162 ARHGEF3 KCNC4 ABCA5 PGBD5 OSBP2 AGBL3 MAPK4 ABCG4 SUOX SESN1 CAMK2N2 PDE2A RAPGEFL1 FBXO9 TTLL7 NPY SLC29A3 DENND4B FAM185A KCTD21 LAYN CYP2E1 DLGAP3 ADAM11 SYNGR3 ZBTB4 ELAPOR2 CAMKK1 SYNE1 CHGB LARP6 PCDH10 KCNF1 RETREG1 SNX21 RYR2 PKP4 SGPP2 GABRG1 SORCS2 ACSL6 DUSP19 PELI3 ENTREP2 GRIN1 GRIN2D MAP3K12 TNFSF12 NTM ANKS1B PINK1 ARID5B RIT2 LYSMD4 NOS1 CERT1 HSD17B11 CHN2 IQSEC3

Column: 41380_2020_671_MOESM8_ESM.xlsx-Sheet1-Unnamed_5
Caption: enrichment of ASD-associated genes. Importantly, there was no overlap between any modules and the **3**  Data Set 3
Genes (28): PDE2A ANK2 CAMK2B SLC25A23 LGI1 KCNMB4 RIN1 VAMP2 GRIN1 ORAI2 KCNC4 STX4 NOS1 CACNA1I IQSEC2 LRRK2 PSEN2 CSPG5 RIMS4 USP46 NPY GRM7 PPFIA3 ATP2B2 PINK1 NOL3 RYR2 RAMP1

Column: 41380_2020_671_MOESM7_ESM.xlsx-Suppl_Table_2-Supplementary_Table_2_Comparison_of_microglia_transcriptome_modules_with_human_synaptic_and_ASD-associated_gene_modules_Fig_2f
Caption: mental retardation protein (FMRP) and microglia modules from RNA-seq studies of ASD brains (Fig. **2**)  Data Set 2
Genes (615): ASTE1 PAQR6 CRYAB ATP13A2 FOSB STMN2 PFKM RTN4R S100A1 SNAP25 TREX1 SLC25A11 GPR171 KLHDC3 COXFA4 PTPRN RPRM EGFL7 CD68 KLC2 ARC CHMP2A FXYD1 NDUFA11 SH3BGRL3 SERPIND1 SERPINH1 ACAT2 IL18BP ATP5F1C MBP TCEAL3 KIF5B LYPD1 TMEM184A PCSK1N PPIL1 LRTM1 RPS3 LNP1 PRKG1 RIMS3 UBE2QL1 OLFM1 MAFK MGAT5B IHO1 TIMP1 TGFB3 PSMC3IP HNRNPM LYSMD4 PRDX2 SCN1B PSMD4 EXTL2 RGS4 DYNC1LI2 ATP1B3 GFAP RPL18 SURF1 GRIN3B PLEKHB1 IFITM2 CABP1 ATP5MK INA SH3BGRL WDR38 TRIM37 SYN2 DNAJA1 EEF1D TMEM79 MMEL1 STMN3 SLC5A2 SRP9 NRSN2 SLCO5A1 PPP1R15A PTGDS ITM2C NEFH GARIN5A GP1BB CAPN12 NDUFS7 SNCG RPL37A NCKIPSD MRFAP1 PPIA THRA SCN3B MAP1LC3B LGI3 ITM2B EGR4 HNRNPH3 TPT1 DDIT4 MYL6 SYT2 TRIM72 RPS21 NDRG3 ARHGAP19 GDF1 ABTB1 NDUFC1 PLD3 TUBA4A NPTXR TSSK1B CNDP1 MT-ATP6 INF2 NUDT22 YWHAE DCLK1 PEBP1 RAB1B PKP4 FBXO9 ZNF358 UQCRFS1 PEA15 SUMO4 NPPA ATP6V1B2 MAG ABHD12 CLDND1 VAMP1 MFAP1 NPHS1 MT3 PTGS2 CABP7 PRAMEF11 TONSL RCAN2 HCRTR1 EPHB6 MATR3 GNG13 TXNDC11 MICAL2 MED26 RPL37 GDF15 DYNLL1 C11orf96 EIF1B GPX3 GMPPB SERPINI1 OLIG1 SCRT1 PGC PKD2L2 LSM7 DNAJB1 CLDN7 MAGED2 PLLP ATP1B1 STIP1 CITED2 RNF133 CHN1 EGR1 FAM107A BCAS1 BBLN NUDT16 S100A13 MAP1LC3A NRGN CXCL14 MT-ND1 MAP4 CD99L2 SYP HSP90AA1 UTS2 NUCLEOLIN SH3GL2 RPS9 HSPB1 SLC39A5 PCP4 ATP1A3 PAIP2B YWHAH TBXA2R FGD2 VGF SCAMP5 SLC22A17 TTC9B ANXA6 FOXH1 GIPC3 CKS2 SNAPC2 FXYD7 UQCRH TSPYL2 FSD2 CLTC ACTA2 HES6 ANKRD9 C20orf144 MKNK2 MSMP CFDP1 UGP2 ELOVL1 ISYNA1 APOD SYT1 BTG2 SNX17 CPB2 PSMD8 PPM1N SULT1A2 CACYBP FOS APP CTSD SPARCL1 MYL12B TCEAL5 UBA52 ZNF385A RPL36 PDE6A HSH2D NUDT3 SLC22A25 POLR2L NPDC1 MRPL54 GAP43 HK3 JUNB TPM2 CCDC121 FBXL15 DNAJA4 DAZAP2 NDUFB4 GAB2 ANP32B NAPA FKBP4 CKB COX6C EVI2A ANGPTL6 LMTK1 C10orf105 ENC1 IGSF6 CTSF STAG3 RSPH9 DYNLRB1 KCNJ13 TSC22D1 EDF1 PKIB RPL3 ARGLU1 ASB13 SERINC4 HSPE1 C1QL3 CPLX2 BET1L RBFOX3 ZEB2 GAD1 PMVK GPT EVI2B CARTPT PIP5K1C KCNG1 PFDN2 NDUFAB1 SNCA TP53INP2 TF APEX1 GABARAPL2 SNORC RBP1 DNAL4 GLUL DUSP1 HNRNPA2B1 SLC25A3 RPL35 LRP3 C17orf78 SPCS1 CCK DDN PLP1 LRP2BP HSPA1A PIGH C1orf122 FABP7 PPP3R2 FIMP1 FA2H FAU BAALC NUDT6 GZF1 TEKTIP1 KANK3 ATP5F1A SURF2 MYBPC2 RPL27 CIZ1 SCAND1 CALR3 ATP5MC3 CLPTM1 PHOX2A SLC15A3 ANGPTL4 POLR2F CIMIP2A FGF1 NEFL C17orf107 SPR GPHA2 U2AF1 PTMS LBH GADD45G ASPNAT TRMT112 ATP5IF1 G0S2 COX5A SYNGR3 NPTX1 NPAS4 PGPEP1 NGEF ACIN1 ACOXL CCN1 HIPK2 KCNAB2 DUSP5 JUND SYT3 HSP90AB1 HAS3 MTCH1 CCNI APOE INPP5F PVALB RPS5 EVC CDKN1A ESRRA PPT1 CACNG7 RNASE1 RPL15 MLF2 NDUFB2 RPLP1 MT-ND6 QDPR DSTN HMG20B NDUFA5 VSIR MT-CO2 RPL8 FSCN1 CD320 COX4I1 TADA3 MTCP1 METRN HINT1 ATP5F1B ATP1A1 PFDN6 OR4N4 MT-ND2 TMEM160 COX8A DYNC2I2 BEX1 IFITM3 SNURF FTL RPS8 GPR21 TUBB2B NUDC DYNLT4 CPLX1 BAIAP3 CTNNA3 CHAC2 DENND1B NDUFS4 LY6H RPLP0 DLG2 MOBP THTPA ATP5ME SOD1 REEP2 SEZ6L2 PFN2 CSTPP1 ARHGAP9 APOM DYNLT2 NDRG1 EFCAB3 VAMP5 ANGPTL2 FNDC4 NDUFS5 PSMB3 TAF15 TMSB10 ATP6V0A1 TMSB4X C18orf32 DNAJB2 NCALD HSPD1 RPS16 SNRPD3 CD74 ATP5F1D MT-ND5 MRAP AHSA1 OMD PBXIP1 POLH RNF113B MT-CO1 ETFB PYDC1 HSPB2 AIF1L NSF LRRTM2 RTL8B HASPIN TUBB2A SYCE2 SNN CLDN22 COX7C CALR MAP4K4 FEZ1 PRKCG SPATA21 NDUFAF3 RPS6 BAG3 TTYH1 TSR2 B3GNT8 MDH1 HIGD2A PNMA5 TAGLN NDUFB11 KCNH6 CCN6 ANXA8L1 COX7A2 SPP1 DNM1 PYCARD MT-CYB ALDOA INTS4 TSPAN10 PIGC SPSB2 CNP DEPP1 LINGO1 RPS14 SERF2 S100B SEMA7A KIF1C ZYX RPS15 KCNMB1 HAPLN4 UBL7 REEP5 NHP2 TJP3 PCDHA4 GNG3 KCNF1 LANCL1 GABRD JMJD6 RPH3A SCN4B CHRNE H3C15 HPCAL1 RTN3 OSGEP TMEM59L SYCP3 CD63 SEC61G SCT TIMP4 TPSG1 DLEC1 SNTB2 GLA CD72 ALDH1L1 SST NR4A1 CHGA TUBB3 TSPAN18 GOT1 CACNB1 NECAB3 HSPH1 TAPBPL OMG IGFBP7 SNX15 CLIP3 CCDC152 RPL11 GRINA NDRG2 COX8C H2AZ1 TOMM20L DERL3 PCSK1 CLU HR FMO5 FBXO2 PPP1R16A UBC ALDOC CLDN11 PRDX5 ZSWIM9 NPTX2 C9orf50 FOXO4 KIAA1328 PPP3CA KCTD4 DRC5 MT-ND3 CLDN20 HRAS KIFC2 ACYP1 SLC25A5 GABRA5 DRAP1 C15orf62 FUZ ATP2B2 FUS TNNT1 CDNF RGS2 C1QTNF4 PDSS1 CCL25 PDE3A NUCKS1 NDUFA1 SIK1 RASD2 LAPTM4B KLHDC8B

Column: 41380_2020_671_MOESM7_ESM.xlsx-Suppl_Table_2-Unnamed_1
Caption: mental retardation protein (FMRP) and microglia modules from RNA-seq studies of ASD brains (Fig. **2**)  Data Set 2
Genes (18): POGZ KATNAL2 KMT2C DYRK1A ASH1L SYNGAP1 BCL11A SCN2A ASXL3 CACNA2D3 ANK2 CHD8 KMT5B CUL3 ADNP GRIN2B TBR1 ARID1B

Column: 41380_2020_671_MOESM7_ESM.xlsx-Suppl_Table_2-Unnamed_3
Caption: mental retardation protein (FMRP) and microglia modules from RNA-seq studies of ASD brains (Fig. **2**)  Data Set 2
Genes (31): GRIN2B SPAG9 MBD5 TRIM32 TRIP12 EHMT1 TNRC6B BMPR2 SMARCA2 MED13L TCF4 ABR CHD8 AUTS2 MAZ DIP2C TTYH3 DOCK4 ARID1B RALGDS CTNND2 PRRC2B ARVCF ZCCHC14 DIP2A ADNP BLTP2 FASN NAV3 SMARCC2 AKT3

Column: 41380_2020_671_MOESM7_ESM.xlsx-Suppl_Table_2-Unnamed_4
Caption: mental retardation protein (FMRP) and microglia modules from RNA-seq studies of ASD brains (Fig. **2**)  Data Set 2
Genes (23): NCDN SEPTIN5 ADAP1 SORL1 RAD21L1 ATG2A NOMO1 BRSK1 KIF1A GRIN1 KCNT1 UNC13C PLEC MAN2A2 ARF3 SLC8A2 ITPR1 CDK5R2 ALDOA ATP1B1 RTN4R SEZ6L2 FBXL16

Column: 41380_2020_671_MOESM7_ESM.xlsx-Suppl_Table_2-Unnamed_5
Caption: mental retardation protein (FMRP) and microglia modules from RNA-seq studies of ASD brains (Fig. **2**)  Data Set 2
Genes (350): THPO NDUFS1 MED17 NAGLU GAMT NDUFV1 MYO5A GLB1 NDUFS8 AFF2 SLC25A15 IGBP1 KCNJ1 TAT ARSA ZNF711 AASS AP1S2 NPC1 GSS HCRT DPM1 UPF3B RPS6KA3 PEX10 RAB3GAP1 PQBP1 PEX12 KCNJ11 DUOX2 PEX3 NLRP3 CLCN4 HCCS BRWD3 GATM PM20D1 FUCA1 HSD17B10 TSPAN7 ANTXR1 OTC MOGAT2 BBS4 SCO2 MTCH1 COX10 GALT HDAC8 HDAC4 ASPM PPT1 YY1 CLN3 PRNP SUOX BTD NDUFA1 PGK1 CLN8 FLNA GNPAT BBS2 BSCL2 CYP27A1 JAG1 PCCA NEXMIF DPYS NDUFS2 MT-CYB NSDHL NPC2 PEX5 MGAT2 PDHA1 BCKDHA SRGAP3 ZIC2 PEX6 HPD MTRR CPS1 CASK ERCC5 KMT2D GLDC GFAP PPOX TTF1 PRDX5 GRIN2B POU1F1 MAT1A MT-CO3 GCSH IDS FANCA TCN2 GRIA3 MANBA G6PD OCRL TSHB QDPR ZDHHC15 NHS FANCB NAA10 AGA SETBP1 IL10 UBA2 ERCC8 SC5D RAB40AL MT-ATP6 AK1 MT-CO1 SOX10 B4GALT7 LRPPRC SPRED1 TTF2 ITGA7 XPA SIX3 PEPD SYN1 MLYCD SAR1B PCCB MCCC2 DPAGT1 MOGS GALE ARHGEF9 EIF2AK3 TCF7L2 LAMA2 SHOC2 MID1 SDHA MT-CO2 EP300 PHF8 NSD1 CA2 PEX19 PNP PANK2 ALDH4A1 PLP1 HLCS MPP3 ATN1 LAMP2 NEU1 CRIPTO NDP MAP2K1 DKC1 SLC12A6 HCFC1 BCKDHB PTHLH ERCC2 ABCC8 ASAH1 CYB5R3 SLC7A7 ZEB2 THOC2 SMS PORCN FKTN HPRT1 MPDU1 CLN6 KMT2B SMC1A GPC3 ARHGEF6 KLF8 MED23 SLC12A1 LIMK1 MOCS1 TPP1 ALDOA FRAS1 KDM5C HEXB GCDH RBM10 ALG2 TG PRPS1 CTSA PAX8 MTM1 FGFR2 DNMT3B TPO RAF1 NDUFS4 PTEN HEXA PEX1 DCX ABCD1 IGF1 KAT6B FGFR1 FBN1 BRAF ZNF81 PAH PTCH1 DBT GNPDA1 POMGNT1 MKKS FKRP IQSEC2 ZNF41 PEX13 SOX3 GCH1 CYP21A2 ALDH18A1 FGD1 GK MED12 L1CAM TBCE PEX16 ATR GLI3 UBE2A PRSS12 PAFAH1B1 ERCC6 KRAS NBN EMX2 PTCH2 GDI1 IDUA MCCC1 SLC4A4 BSND MAP2K2 MTHFR NDUFS7 ALDH3A2 GUSB ARG1 DLD EIF2S3 EHMT1 BCOR FTSJ1 SRPX2 NLRP2 MBTPS2 SLC17A5 LAS1L GNS SLC5A5 POMT1 CDH15 ZDHHC9 ASS1 B4GALT1 DLG3 PODXL OPHN1 ACSL4 SOS1 OAT ERCC3 ASPA CLCNKB PTPN11 PHF6 TPI1 DYRK1A MAN2B1 SLC16A2 PTS PSAP CREBBP TIMM8A ATP7A PCDH19 ATP6AP2 PMM2 OFD1 CBS MT-ND5 CHD7 AMT GPI ZNF384 HMGCL IKBKG ATP2A2 CDK8 MAGT1 FGFR3 CUL4B MTR BBS1 TINAGL1 PEX7 RPL15 ACOX1 GNAS BCS1L MCOLN1 TSHR SHH GM2A SLC35C1 THRB STXBP1 ALG6 AVPR2 TCF4 SGSH HESX1 HUWE1 TGIF1 ARHGEF7 SURF1 SMPD1 UBR1 CLN5 NKX2-1 FANCC PC PAK3 PEX2 FH MOCS2 ALG3 ALG12 SHROOM4 ATRX

Column: 41380_2020_671_MOESM7_ESM.xlsx-Suppl_Table_2-Unnamed_6
Caption: mental retardation protein (FMRP) and microglia modules from RNA-seq studies of ASD brains (Fig. **2**)  Data Set 2
Genes (119): ALOX5AP EMP3 CYBA PLAC8 CD14 ARHGDIB TSPO SQOR DCXR UCP2 FCGR1A SAMSN1 BLNK ZMYND10 CTSS LYN MNDA HK2 VSIG4 DSE STAB1 FCGBP S100A9 EVI2B GPX1 MS4A6A YBX1 FCER1G C1QB RGS10 CREG1 RHBDF2 HLA-F LST1 MFSD1 PFN1 LY86 VAMP8 IRF8 RAC2 S100A11 GYPC IFI30 HCK ADORA3 RNASE2 HLA-DMB HLA-G ST6GAL1 APOC2 NMI OLR1 SERPINB1 HLA-B FPR1 LCP1 S100A8 CD163 MS4A4A FYB1 BNIP2 MYO1F OLFML3 ITGB2 GRN SLC2A5 SELPLG S100A6 APOC1 HLA-A ABCC4 AIF1 TGFBR2 ELF4 CD300A CD53 TLR7 RTRAF BCL2A1 CAPG HLA-DRB1 CYFIP1 LAPTM5 HCLS1 SLA CSF1R A2M PTGS1 PTPRC LAP3 SLC7A7 HLA-E CCR1 HMOX1 CD74 CPVL SCIN CASP1 HLA-C FCGR3B RNASET2 TGFB1 PRDX4 LAIR1 LY96 C1QA INPP5D TYROBP MAN2B1 TGFBI LYVE1 C3AR1 CX3CR1 WAS LHFPL2 HLA-DMA B2M FCGR2A SLCO2B1

Column: 41380_2020_671_MOESM7_ESM.xlsx-Suppl_Table_2-Unnamed_7
Caption: mental retardation protein (FMRP) and microglia modules from RNA-seq studies of ASD brains (Fig. **2**)  Data Set 2
Genes (114): BAG3 TIMP1 SERPING1 CLDN5 TGM2 CD44 MCL1 FLNA VWF SRGN MAFF TNFRSF1B C1R BCL6 ANXA1 PDLIM1 CD93 DCN ICAM1 PLN RHOB C5AR1 CDH5 DDR2 ID3 CXCL2 DNAJB1 CHI3L1 TAGLN DEPP1 ADM CP IGFBP4 ICAM2 SLCO4A1 SHC1 ZFP36 COL4A1 BTG2 FOS TNFRSF10B TUBB6 CCL2 S100A10 MTHFD2 ENG SAT1 IL33R APOLD1 CEBPD SERPINA3 ACTA2 HSPB1 CEBPB IFITM1 IFITM3 ANGPTL4 VCAM1 LRRC32 NIBAN1 NFIL3 RNASE4 ITPR3 PLA1A CSPG4 FN1 TPM2 IL1R1 TNFRSF1A EMP1 SMAD6 MYH11 SMTN ID1 CCN1 RBPMS TAP1 C1S PLP2 CLIC1 TIPARP EPAS1 MGP CRISPLD2 PLSCR1 LGALS3 GADD45B ZFP36L2 CYP1B1 DUSP1 CHSY1 SLC39A14 PODXL HSPA1B COL4A2 IFITM2 CDKN1A ADAMTS1 TM4SF1 CFH TAGLN2 JUNB RGS1 PECAM1 KLF4 COLEC12 GADD45A VIM GEM ANXA2 ECM2 GJA4 ANGPT2 PFKFB3

Column: 41380_2020_671_MOESM7_ESM.xlsx-Suppl_Table_2-Unnamed_8
Caption: mental retardation protein (FMRP) and microglia modules from RNA-seq studies of ASD brains (Fig. **2**)  Data Set 2
Genes (643): PJA1 CBLL1 PIGP ZNF385A FIBCD1 ASB3 BRME1 CHCHD7 PLIN3 POLR3F SLC37A1 TMEM175 POLR2H SMTN SPNS2 DIPK2B C1R PI4K2A PES1 GCA SMUG1 MYL9 LETMD1 PODXL FOXP2 PTPRK HRK ABCC12 RTKN CHMP3 STIM1 CAMSAP1 SAP30L PGGHG HERC3 RBM26 ISLR TMEM203 TIMM22 EIF2B5 SYNPO2 SYCP2 DPP6 NFIA ZNF395 UTP6 RNF6 HOMER1 MOB3C GPM6A PLIN1 ARMC7 C9orf78 UBE2L6 RPRML GOLGA7B INIP PHKB KIRREL3 RPL21 GPM6B NBAS SLC44A1 MCTP1 C4orf36 AP5B1 WLS C19orf12 ASB8 ZMYND8 CRACDL KCNC4 FADS3 PRRT3 MIER2 HS3ST5 UBLCP1 JDP2 PRICKLE4 ZDHHC12 MAPK6 MT1F PTPRZ1 HOMER3 SDHA RASAL1 ELAVL4 MIB2 SLC20A2 FBXW5 TMC7 SLC4A7 COA3 ARX NRBP1 CSMD3 RSL24D1 RHOBTB2 GRIA2 GLA PLK5 SLITRK4 TCEAL5 CXXC4 MON1B EGLN3 USP5 KLHDC10 DTX4 PHF6 KALRN HADHA PURB MAN2A1 RPL12 KCND3 TBC1D16 ING3 BTBD9 MAP3K9 COQ8B TREM2 LAMP1 GMPR2 TRIM36 SYTL2 CABP7 FXYD6 WNT7A YAF2 CACUL1 ARHGEF4 NFKBIE NSA2 TXNL4B CCDC24 PANK1 NDUFB7 DNAAF11 H2AZ2 RANBP6 SLC67A1 MPST LHX2 TMEM205 UBXN1 SMG6 PARP6 POLR3C ZCCHC3 PRR18 GRIN2C CNDP2 TIMP2 AAAS ZFAND5 HYCC2 SLC25A51 PLXNA1 SLC16A8 MRPS15 POLR3A GPN1 NCOR1 RAP1GAP2 CLU GTF2F1 FBXW7 CWF19L2 SCRIB KCNK1 CHRDL1 DAGLA SCP2 ZNF236 ORMDL1 CHPF2 GPR155 ACIN1 TCF15 TPRKB EGLN2 SOX9 TMEM181 DSP KIAA0513 R3HCC1 VPS13A NPTX1 STIMATE BHLHE40 GGT5 ANKRD27 CELF4 ERAL1 MXRA8 SUB1 MTIF3 ZNF25 CAMSAP3 S100A10 EVA1B AIFM1 FTSJ1 EFCAB7 LRRK2 CYTH3 C2CD2 LIG4 CUX1 TMEM52B HHIP MRPS6 TCEAL3 MAPK7 TNRC6C TMEM132E TGFBR3L CBLB ENDOD1 RCC2 AGL GNB5 NDST1 SNX6 RNASEH2A PCDH17 SP2 LARP1 ARL6IP5 PMS1 ZCCHC9 ANKRD13D IRS2 IFNGR1 SUMO2 USP28 ANKRD13A RLIG1 GABRB1 IFITM2 MAPK1 BROX GTF2A2 RAP1A KIF3B SCUBE2 TRAM1 HTR2A UBE2QL1 CYFIP2 PRKAA1 YWHAB CNOT6 BMP2 MUTYH SPON2 STK38L TPGS2 TRIM2 KCTD17 CCDC25 SLC49A4 LIFR PTGR1 PALS1 TCF4 SAP30 PID1 FOXP4 ZSCAN30 PHTF1 NFIB SLC17A7 TSN ZNF282 SALL2 BABAM1 SUDS3 PRR22 NOP56 ATG16L2 ISLR2 FAM174B FOS EMP1 SLC12A5 LRRC2 KIF19 SYN2 CCDC40 IFITM3 SCAMP4 NOL10 SYT17 ZER1 MCM6 GLRX GNL3 CSGALNACT1 GGCT TXNDC9 AIFM3 SLC12A6 CYB5A SLITRK2 ARL5B MAGEE1 REX1BD B4GALT7 GPR162 AGPAT4 PSD3 DHX8 PALM2AKAP2 MVP TMEM108 SREK1IP1 SETD2 EFNA2 CGRRF1 NPAS3 SCOC BMERB1 NQO1 RUSC1 AP2S1 PRKCSH DCAF10 TST ITGA5 WIPF2 SFTPC MYORG YTHDC2 NEK11 MPI FKBP1A NOS1AP AMPD3 PIK3CD AAK1 SPRYD3 NEIL2 MMP16 TK2 UIMC1 MSRB3 SNRPA1 MORN1 BCLAF3 HPCAL4 IGSF9B ZNF638 ZNF827 POMT1 MAP1LC3A MRPL33 TBCK ERGIC2 ASCL1 PAK3 SARM1 TASOR ADO ELAVL1 AKT1 YTHDF2 IFFO1 RAD9A NEUROD2 GNPTG NPLOC4 PCLO NAA25 SLC25A41 IL1RAPL1 ANKLE2 VAMP5 NR1D2 PPDPF TENM3 CNTNAP4 USP4 TLN2 SMARCA1 ANKRD34A NLN KPNA6 DYNC1I1 RNF187 NISCH SOX8 EMG1 RAB9B RHBDL1 PXDN SRI GPRC5B UBQLN2 UQCR10 CHI3L1 ARPP19 MAPRE2 ZNF579 PASK COL5A3 HSPA12A IRF1 TBCEL TGFA CANT1 SHD TRAK2 RAB28 IFT54 MAST4 YBX1 TMEM233 DNAJC16 SSR3 EPHB6 WWP2 MINDY4 EVL MEGF6 KHDC4 SERPINB8 DHRS4L2 SSNA1 SYAP1 UFM1 ACACA TLE4 RDH11 YLPM1 FA2H RIMBP2 SETD4 SCN3B ANKRD34C HDHD2 DYSF SIK1 DEF8 TUBB2A RAB20 LRP5 TOP1MT FERMT2 AQP5 CCDC85C PCMTD2 BST2 NTSR2 YTHDF3 BIN3 HNMT MTCH1 CCDC14 MAP2K4 SLC16A1 CNNM1 CHIC1 EIF2D HACL2 TPD52 POLR2G ABCB7 CPNE9 GUCA1A RALYL CTDSPL ICAM5 GABARAPL1 TCFL5 ANKRD39 TPRG1L GSDME SFXN3 FAM171B SLC39A10 NPM1 CXorf38 PDGFC CRB2 MRPS24 ASAP3 AHDC1 DHX9 SCYL1 MCF2L HSD3B7 ETNK2 SGTB RUNX1T1 HEXD TYW1 GNAZ CLDN11 NELL2 ZDBF2 OPLAH ZKSCAN1 RTL6 RAB6B BRD2 TMEM125 PLLP MAN2C1 RILP CCDC69 SRGAP2 DPYSL2 RAB4A TMED10 RNF11 PEX39 NHSL1 PINX1 ACTN2 EIF1AX TPI1 SCN2B RHBDD2 CAST KCNV1 RETREG1 MAL LY6H SHANK3 MYO9A MED15 PDE1C SENP7 CELSR2 NOC2L ADCY1 ZNF175 ANXA11 CREB1 TMEM144 RAB26 ZC3H7A RBMX2 SOX21 CHST8 BAIAP2L2 B3GNT4 GPR26 GATM CREB5 MAPT MARK4 PRKCB IFT43 ARHGAP27 CHN2 ISCA2 PREB MDGA2 GLRX3 ZBTB7B TMBIM6 EHBP1 IFRD2 SEZ6L2 IFITM1 SBDS PLEKHA6 EEPD1 LRRC45 APBB3 CLN5 CCDC3 YTHDF1 ZNF32 SYT13 USP42 MICOS13 B4GALNT4 SNRPG CEND1 LRRC1 MAP1A AUH TMEM107 ZNF562 PCYOX1L ELAVL3 YME1L1 NT5C DRC9 STX4 LMO4 PLCXD3 EPG5 CRNKL1 DCTD LIMCH1 SAP18 DHX32 RBM14 NTM ANKS3 ZBTB20 COPZ1 PTPRS GNAO1 GEMIN5 KBTBD7 NCSTN CPEB4 RBM25 DYNC2I2 RIT1 RASL10A CCS RPRM RBIS NINL KLF6 UBAP1L POU2F1 ISCA1 SMYD4 CACNG3 SEMA4F ZNF219 PTPN9 B3GALNT1 SNAP91 SYT15 KIFC3 PRPF38B PRKAR2A EML6 AMBRA1 HELZ LRP10 PGAP4 MDK B3GALT2

Column: 41380_2020_671_MOESM7_ESM.xlsx-Suppl_Table_2-Unnamed_9
Caption: mental retardation protein (FMRP) and microglia modules from RNA-seq studies of ASD brains (Fig. **2**)  Data Set 2
Genes (149): GOT2 NAPA ACAT1 SYT5 BASP1 DPYSL2 ENO2 CKB VDAC1 TAGLN3 ATP1A1 RPS19 SOD2 IDH3G CLTC CALM1 RIMS1 DLST ENO1 GNB1 ATP6V0A1 GDI1 RAB3A STX1B DLG2 IDH3A MAPT SLC1A2 UQCRC2 PFKM STX1A SFXN1 SLC25A4 ATP2B4 SNCA RIMS2 GAPDH SYNJ1 ACO2 RTN1 ATP2B2 CNP ATP5F1A SLC25A5 SV2A GNAO1 RAB2A HSD17B10 NEGR1 ALDOC C1QBP SYN2 SLC25A3 CKMT1B DPYSL5 OPCML NME2 STX7 ATP5F1B AP2A2 ALDOA AKR1A1 LDHB BIN1 DLAT SNAP91 VCP PRDX6 DPYSL4 PFKL GLUL HSPA9 PKLR ATP2B3 CAMK2G NCAM1 CLTB SYN1 SNAP25 VDAC3 UCHL1 MT-CO2 SYNGAP1 MDH2 DLGAP1 HSPA5 DNM3 SUCLG1 PRDX2 PFKP CAMK2D MIF ACACA ATP1B1 PACSIN1 GAP43 ATP1A4 ATP2B1 ATP1A2 CAMK2A AP1B1 SYT2 ATP5F1C HSP90AB1 STX12 PDHA1 ENO3 S100B TJP2 MAP1B CFL1 TUBA1A HSPD1 TPM2 ACLY NCKAP1 SYT1 PYGB VDAC2 GMFB AMPH CAMK2B MYH10 DLGAP2 MAOA ABCB1 PDHB AK1 DLG4 ATP1A3 DNM1 YWHAB TMOD2 SYP TKT SEPTIN1 RAB10 NPTX1 HK1 TPI1 MBP GNB2 S100A9 SYT7 CRMP1 DNM2 LDHA NDUFV2 THY1

Column: 41380_2020_671_MOESM7_ESM.xlsx-Suppl_Table_2-Unnamed_10
Caption: mental retardation protein (FMRP) and microglia modules from RNA-seq studies of ASD brains (Fig. **2**)  Data Set 2
Genes (1000): SFXN5 RPL24 SRI PTPN11 AP3D1 SYNPO DCTN1 CPNE6 CACNA1C CSNK2A1 CEND1 VCP ORC1 BAIAP2 DHRS4 PPP1CA MYH9 DLG1 CALCOCO1 SV2A ASB7 S1PR1 GRB10 H4C1 YWHAG ANK1 SBF1 DBN1 NRGN BIRC6 GRIK2 CPT2 EDN2 CSNK1A1 RPS15 CDH2 EIF4B PDE4D JAKMIP2 PDE4B WDR47 FABP5 HRAS RPS18 RPS6 PCLO CBLN1 STX1A DPYSL2 NEGR1 AAK1 GUCY1B1 NLGN2 LRPPRC PTPRF TUBA1A FASN CCT8 KDM3B NEDD4L CTNND1 ATAD3A TRIM9 PRKAR1A DLGAP4 NDUFA9 PES1 LANCL2 ATP1A2 ATP1B1 ATF7IP PYCR1 KIF2A MMS19 PDHB ABLIM1 GABRA1 DHRS7B PPFIA2 AP2B1 GIT1 ANK3 KALRN PRPH DDX5 CLTB PRNP NBEA SPATA2L NRN1 SYNGR1 NDUFA10 MPP3 RPL14 RAB12 CAMKV KIAA0408 SUMO2 COPB2 PPP3CA CALML5 SCN4A CKB ITFG1 PKN1 SEPTIN4 EXOC3 APOO STX12 MTDH MAP3K12 CAT RIOX2 MAP4 NDEL1 ENDOG FSCN1 ATP6V0D1 PTPRZ1 RPL12 ADAM22 FMNL3 PURA PGAM5 SHANK3 SLC25A11 TCP1 DNAJB2 ITPR1 APP FES NLGN1 VAMP2 CALM1 CSNK1E PIGK BCAS1 CCNY RPN2 YWHAQ PGRMC1 DGKB ETFDH ANXA1 GPX4 VPS45 RAB8A CLASP2 GDAP1L1 HSPA1B RPL36 SFPQ GABBR2 PLP1 GDAP1 SCFD1 NDUFV2 RABEP1 CKMT1B TPM2 FLOT1 MYL4 SPECC1 GPR158 RAB11FIP2 SHANK1 SYT7 ARPC3 CKAP4 SGIP1 RPL22 NAPA DNAJA2 PTPRS MAPRE3 DES FYN ADAR KIAA1217 DTD1 EIF4E TRIM37 PCCA PRKCG RGS6 DCHS1 GOLGA2 AVPI1 ARID3B MDH2 LIME1 YWHAZ CAMK2D ATP5F1B PPFIA4 SYT5 PRUNE2 VDAC1 ABLIM2 ADAP1 RPL23 AP2A2 GMFB F2RL1 DCTN2 SEC23A CAMK2G RPL13 STUB1 PDLIM7 RPL38 VPS33A VIM ROCK2 NME2 VDAC3 BAZ1B RAP1A CNP ALDOA DCLK2 SSR1 ARMC10 AP2S1 TJP1 PSD3 DLGAP2 DOCK3 HSD17B12 ARHGEF2 PDIA6 NDUFS2 PIP5K1C SNX3 TMOD1 HADHB RTN3 EPHB1 HSPA12A AKT1 ABCB1 ANK2 MLF2 STXBP5 BCKDK UBA52 CTNNB1 STX1B NDUFS1 RPS6KB1 RPS28 GPRASP2 VCAN DSG1 DIRAS2 KCNJ4 AGRN INPP4A ARHGEF7 TTYH1 GRIN2A NKIRAS1 DPP6 TAGLN3 POP4 PFKP RPL6 MYO5A DYNC1I2 MCCC1 PRPS1 UCHL1 SCAI PRDX2 PPIB RPS13 SYNE1 GNB1 RASAL2 TEX9 SYT2 MTMR14 RTN4 FGG PLXNA2 PDE10A CNNM1 SLC25A5 PKP4 TMED3 ACO2 DLGAP1 PLXNA1 GJA1 PI4KA PIK3CA OLFM1 ATP1A4 PALM TPD52L1 PRDX6 SND1 LRRTM1 RANBP9 CLTA HAPLN2 NEFL GAPDH NLGN3 ALDH1L1 RPS19 DNAJB6 RPL18 CACNA2D3 BAG2 NCKIPSD UBE2V1 MTCH2 TPI1 SORBS1 MAP1A CAPZA2 ATP6V1C1 MAG TANC2 CAPZA1 ABHD14B NCKAP1 ASTN1 SLC8A2 WDR6 DDX1 RAP1GAP MINK1 CYP1B1 DIP2B ADD3 RPL4 HSPA9 EXOC7 SYNJ2 AGK AP3M2 EFR3B CPEB3 FBXO41 GRIA2 SLC25A13 EHD3 SEPTIN3 DSP EPB41L1 CACNA1B PIP4K2A ERC2 LRP1 STC1 HSP90B1 ATP6V1E1 SYT1 AFDN YWHAB HSD17B4 CRTAC1 GRIA3 ACTR2 MLF1 SYNJ1 AP3B2 L1CAM RPL11 PRICKLE2 VPS16 ACSBG1 GRM7 RAPGEF2 IDH3A NCAM2 PLEK PYGB PPM1E IGSF8 GRID2 DPYSL4 MAP2K1 PSMC3 ACTN1 HNRNPH1 PADI2 LRRC59 MYO6 CAMK2B PKLR OPCML MT-CO2 HSPB1 SYT3 SLC1A2 SERPINA3 AGAP2 EIF3D SEPTIN5 REV3L RGS7 CLIP2 SH3BGRL2 CACNA1E SCN2A XRCC1 CHCHD3 AGAP1 AMPH AZI2 SPTBN1 DNAJA1 PRKCE ABCB8 GRIA1 S100A9 VDAC2 RPL30 F2RL3 LRRC7 DLD FBXO2 DPM1 DDOST NFASC GPM6A MYO1B VAV2 IMMT LMNA DLG2 RPS3 NCAN CTNNA1 RAC1 CCT3 DPYSL5 CDC42BPB CDIPT MAP4K4 CLTC RPS3A RPSA CNTN1 RPS10 ZWINT PLEC CACNB3 NUMBL RAB5A NAP1L1 RPS16 LYN ARHGEF9 EEF2 CCT4 RIMBP2 ELMO2 STX7 TRAF3 HNRNPA3 ABCD3 PSMD10 SBF2 RP2 MTX2 GABBR1 BSG KEL CORO1A LASP1 RGS17 IDH2 GABARAPL2 CSRP1 HSPA5 RIMS2 RPS27 ATP2A2 ORC2 PABPC1 NEO1 GPHN OPA1 TSC1 VGF VPS41 PTPRD STRN4 CHCHD6 PPP2CA GPRIN1 ADD1 MTX1 GNAO1 CYC1 WDR1 ATP2B3 CACNA1A YES1 CDH13 PCBP1 LDHB AKT2 ABI1 MAP1B WDR89 ACAT1 AGPAT5 ARPC5L EIF4A2 NPTN HSPD1 AP1B1 CACNB1 RAB3A GOSR1 GPD2 CLIP1 SRC TNC SNCA CS TBK1 RIMS1 PALM2AKAP2 MGST3 EXOC5 PSMD2 NSF DAAM1 PICALM CYFIP1 HNRNPM BCAN GRB2 RHOT1 KRT24 ACACA UQCRC1 HK1 BRSK1 BIN1 TNIK DMD CACNG3 MECR DNM3 SAE1 OGT GRIN2D SNAP47 CCNG2 PPP1CB CLDN11 HAPLN1 PLEKHA6 DNM2 HIP1R ACTR1A RAB10 ACTR3 KCNQ2 SMARCA1 ITSN1 NCAM1 PHB2 MYO18A NPTX1 GDI1 SOD2 TJAP1 SEPTIN8 CASK SLC17A7 DAB2IP PIP4K2B ACLY NAPG PRKACB CSPG5 GAS7 HSP90AB1 TKT DCLK1 ST14 PRDX1 GAD1 RRM1 ENO1 MYO1D CNKSR2 S100A4 GJB6 DGKZ RPS14 SLC12A5 TRIO HSD17B10 MIF CDK5 PPFIA3 SHANK2 MAOA SEC22B CACNG2 PSMD8 NOS1 GLS2 PRKAR2B ACTR3B H1-4 DYNC1I1 S100B EPB41L3 ATP1A1 GSTO1 UNC13A CNRIP1 SLC25A1 DTNA GRM3 CORO1B GNAS DMXL2 KTN1 PDE2A NTRK2 MAP2 G3BP2 VPS35 RALA NIPSNAP1 YWHAE LZTS1 NPEPPS EHMT2 NGEF LETM1 NEFH KCNA2 CYFIP2 SLC25A31 ENO3 PSMD1 EXOC8 AKR1A1 SOS1 SLC4A4 CAMK2A CDK5RAP3 STK39 EZR SYNGAP1 NRXN1 EXOC4 STRN IMPA1 LCK TNR ATP6V1B2 KRT5 BLNK GRIN1 CRIPT STAT1 PPP1CC ARFGAP3 PDHA1 KCNMA1 MAPRE2 RPN1 BCR GNAZ WASF1 ALDOC ATP6V1A NCDN C1QBP ADD2 CACNA2D1 NEDD4 AIFM1 RGS8 CIT NDUFA8 IQSEC1 ANXA3 COMTD1 SUCLA2 SLC25A3 NRAS PACSIN1 MPP2 RPS6KA3 PDE11A CD59 CYB5B RTN1 DYNC1LI1 YWHAH NF1 ATP5MK CAPZB PPP1R9B EEA1 RELCH GRM5 PGAM2 DDX3X DYNC1H1 PSD ASTN2 PAFAH1B1 RPL8 MRAS PSMA4 CCT5 GLUD1 GRIN2B CORO2B MYO5C HSPH1 LIN7A EPN2 RPS27L GUCY1A2 MYH14 FMNL1 RPS4X ACTN2 IQSEC3 SFXN3 SEPTIN6 BASP1 EXOC2 RAPGEF4 NFKBIE TTC7B CTNND2 VTI1B MYO7B IDH3G ACAN USP5 ATP5IF1 LRRTM2 DECR1 HNRNPH2 VPS29 RPS8 DNM1 SLC30A3 CORO1C NRXN3 MAP6 MARK2 ACTL6B RPLP0 RPS5 CCT7 OLFM2 GSK3B DNAJC11 RAC2 DLAT CKAP5 IARS2 STOML2 OLA1 CANX PHACTR1 DUSP3 ZNF451 COXFA4 NIPSNAP2 TMEM132B IQSEC2 FIBP CRMP1 AKAP9 ADAM23 PCDHB6 PLCB1 GNAI2 DBT SLC25A12 UNC13C DOCK7 EEF1A2 SLC25A4 BDH1 CYLD ACSL6 FLOT2 RPS9 KIF5C ATP5F1C SYN1 PRKCA ATP6V0A1 CSNK2B STXBP1 CDK5R1 SNAP25 SHC1 ACTN4 DLST SYN2 TMOD2 BANF1 ICA1 AKAP5 ENO2 RNF144A ARPC1A PRRT1 ARFGAP2 CLMN GAP43 MYH10 CNTFR SOX7 RPL3 BSN GPR85 GNG12 VCPIP1 ARC CCT2 PMCH VAPA OGDHL PFN2 ADAM11 ARPC2 MOG ATP5F1A WDR7 SEPTIN11 PC ERC1 PRKG2 CLU CUL5 GRIA4 NEFM DLG4 MBP JUP ATP2B1 ATP6V1D SIPA1L1 RPL19 SFXN1 ATP6V1H DLG3 UQCRC2 RASGRF2 GRIP2 GIPC1 SLC25A22 ATP1A3 DIRAS1 PRKAR2A CASKIN1 CDKL5 CACNA2D2 PICK1 LGI1 UBR4 KIFAP3 ARVCF DST IDH3B EPS15L1 MYH11 CDH10 SYN3 RYR2 SYNGR3 LRRTM4 IL1RAPL1 MRTFB EEF1G TPPP RPS21 PPP1R9A LSAMP SRR MACF1 SEPTIN7 SMC3 RAB11FIP5 SNAP91 NAPB TPM1 GOT2 HOMER3 RHOG RPS27A EXOC6B PRR7 COPS3 WIF1 RPL27 RPS12 HOMER1 DYNLL2 PPP2R1A AP2M1 MYL6 THY1 LDHA VAPB CDKL2 SLC4A10 FBXO31 SFN TFAM TMEM33 GLUL KRT6A CTNNA2 PSMD14 AGAP3 CMPK1 SYCP1 MTCH1 PRKCB RPS7 CTTNBP2 ARPC4 AP2A1 CTTN DUSP10 VPS26A GNB5 ITGAX TRIM3 SEPTIN9 LIN7B FGB INA KIF5B ANKS1B SORBS2 OGDH AK1 SH3KBP1 DCTN4 TJP2 PURB GNB2 ALDH1A1 DNAJC6 NDUFS3 WDR37 ATP2B4 SYP OMG ATP2B2 RPL5 IGSF21 KCNAB2 CNTNAP1 COPA EEF1B2 HADHA HCN2 SUCLG1 SLC4A3 SHARPIN TUBB6 MAPK1 ATRX TRIM32 CNTN2 MAPT TM7SF2 ENAH PEX5L CRYAB PTK2B KLC2 AGER GRIP1 FAM81A DNAJA3 EPHA4 GSN PFKM CFL1 PFKL GRM1 EXT2 RPS25
